Paper: PMC10660605
Source: Rummagene, which extracts columns of genes from supplementary tables. Genes are given as human symbols even where the study used another organism, and not in the table's order.

Column: CAM4-12-20639-s004.docx-0-Genes
Caption: Genes associated with the Warburg effect were identified from previous studies (Table **S1**)  Table S1:  Click here for additional data file
Genes (86): TGFB1 LDHD SLC16A8 TXNIP SLC16A3 CCL20 MYC HTR2A NFKB1 G6PD SLC16A2 KRT38 GPR65 PKLR BSG PIR HTR1B AKT1 SLC16A4 PDK1 CXCL2 RPE IDH1 HK1 GPR68 LDHB GPR132 TKTL1 HELLS MPC1 HCAR1 PFKM VLDLR CXCL8 PKM LAMP2 FGGY ROMO1 RRM2 HTR2C XYLB HK2 SLC9A1 ATF3 TBX1 AURKA HIF1A MTOR SLC5A4 CXCL10 UROD GPI ALDH2 OTOR CA9 ALDH1A1 SLC5A8 DUSP1 NFS1 CALCA PEA15 GPR4 SLC5A12 NDRG3 PGK2 MT3 SLC16A7 ZFP69B LDHAL6B DLD MPC2 TALDO1 STAT3 LDHA NFE2L2 ABCC1 TPI1 TP53 SLC16A6 ALDH3A2 VEGFA TKT ADH1C BID SLC16A1 TLR4
